Paper: PMC6276880
Gene lists read by software from the paper's tables and supplementary files (Rummagene). Names were converted to human gene symbols, whatever the organism studied; row order is not kept.

Column: EMBJ-37-e99017.nxml--Gene_name
Caption: Beta‐actinHNRNPCIFNB1IFI27IFI44IFI44LIRF1IRF7IFIH1DDX58MAVSPKRPPIBLMNASTAU1STAU2UPF1SMG6OAS1OAS2OAS3IFIT1IFIT2IFIT3IFIT5ADAR1
Genes (25): HNRNPC, ADAR, OAS1, IFI44, LMNA, IRF1, STAU2, OAS3, OAS2, IFNB1, IFI27, MAVS, RIGI, IFIT3, EIF2AK2, IRF7, SMG6, PPIB, IFIT1, IFI44L, IFIT2, STAU1, UPF1, IFIH1, IFIT5
